Gene lists read by software from the paper's tables and supplementary files (Rummagene). Names were converted to human gene symbols, whatever the organism studied; row order is not kept.

Genes (20): IL18 A2M ICAM1 SERPINA1 TNFRSF1B MMP3 CCL5 CCL2 IL6R CCL11 TIMP1 KITLG IL15 B2M MMP9 GC BDNF VEGFA CRP C3
Column: main.nxml--marker
Caption: placebo group post-baseline. Full and partial change association GEE model outcomes are shown in **Table 3**  Generalized estimating equations – Association of change co-occurring in markers and MADRS outcomesfull model (group × time × marker)C3IL-1Rapartial model (group × marker)ICAM-1IL-8MMP-9RANTESferritinMMP-3MIP-1βfactor VIITNFR2VCAM-1VDBPIL-1βHpAATB2MA2MIL-12p40IL-18SCFTIMP-1CCL11vWFVEGFIL-15IL-23BDNFMCP-1CRP

Paper: PMC9826878
